Source: Rummagene, which extracts columns of genes from supplementary tables. Genes are given as human symbols even where the study used another organism, and not in the table's order.

Genes (26): ARID5A, ASCL2, CEBPB, CEBPZ, E2F3, E2F6, ELF1, GABPA, GLI2, GLIS2, IRF3, KLF2, KLF3, LYL1, MTF1, PRDM4, SNAPC4, SOX18, SP6, YY1, ZBTB7B, ZNF148, ZNF281, ZNF414, ZNF580, ZNF740
Column: mmc10.xlsx-SKCM-TF2
Caption: The four coherent FFLs were enriched in the active TF regulatory networks (Figure 6C; **Table S9**)  Table S9. Active TF regulatory network motifs, related to Figure 6

Genes (23): ARID5A, ASCL2, CEBPB, CEBPZ, E2F3, GABPA, HOXC5, IRF3, IRF5, KLF11, KLF2, KLF3, SMAD1, SOX18, SOX6, SP4, SP6, SPI1, TEAD3, ZBTB7B, ZNF148, ZNF414, ZNF580
Column: mmc10.xlsx-SKCM-TF3
Caption: The four coherent FFLs were enriched in the active TF regulatory networks (Figure 6C; **Table S9**)  Table S9. Active TF regulatory network motifs, related to Figure 6

Genes (28): BCL6, CREB1, CREM, E2F1, E2F5, ETV7, FLI1, GLI3, GLIS2, HLF, IRF2, KLF16, KLF9, LYL1, MAF, MEF2A, NR2F1, NR3C1, PKNOX2, RARB, SPI1, STAT4, TCF4, ZBTB14, ZHX3, ZNF219, ZNF354C, ZNF516
Column: mmc10.xlsx-STAD-TF1
Caption: The four coherent FFLs were enriched in the active TF regulatory networks (Figure 6C; **Table S9**)  Table S9. Active TF regulatory network motifs, related to Figure 6

Genes (18): AR, E2F1, E2F3, E2F6, E2F7, E2F8, FLI1, GABPA, GLIS1, HINFP, HLF, IRF3, KLF16, LYL1, MAFB, NR3C1, ZNF511, ZNF683
Column: mmc10.xlsx-STAD-TF2
Caption: The four coherent FFLs were enriched in the active TF regulatory networks (Figure 6C; **Table S9**)  Table S9. Active TF regulatory network motifs, related to Figure 6

Genes (29): AR, ARID5A, BCL6B, CREB1, CREM, E2F1, E2F3, E2F5, E2F6, E2F7, E2F8, ETV7, GLI1, HEYL, HLF, IRF2, KLF16, LHX6, LYL1, MAF, MEF2A, MTF1, NFIA, NR2F6, NR3C1, NR3C2, PLAGL2, RARB, ZNF516
Column: mmc10.xlsx-STAD-TF3
Caption: The four coherent FFLs were enriched in the active TF regulatory networks (Figure 6C; **Table S9**)  Table S9. Active TF regulatory network motifs, related to Figure 6

Genes (20): BCL6, DBP, E2F1, ELF3, ETV4, GABPA, IRF5, IRF9, KLF16, NFYA, RARA, SMAD1, SOX8, SPI1, STAT4, TBPL1, TFAP2E, TFCP2L1, ZNF516, ZNF76
Column: mmc10.xlsx-THCA-TF1
Caption: The four coherent FFLs were enriched in the active TF regulatory networks (Figure 6C; **Table S9**)  Table S9. Active TF regulatory network motifs, related to Figure 6

Genes (15): AEBP2, BCL6, DBP, E2F1, ETV3L, ETV6, GABPA, GLI3, KLF15, NFYA, NFYB, SMAD1, SOX6, STAT5A, TCF3
Column: mmc10.xlsx-THCA-TF2
Caption: The four coherent FFLs were enriched in the active TF regulatory networks (Figure 6C; **Table S9**)  Table S9. Active TF regulatory network motifs, related to Figure 6

Genes (25): AR, BCL6, CUX2, E2F1, ELF3, ELF4, ETV2, ETV3L, ETV4, FOXA2, GABPA, GLI3, HOXB2, IRF7, IRF9, KLF15, KLF16, NFYA, NFYB, SMAD1, STAT4, STAT5A, TBPL1, TCF3, TFAP2E
Column: mmc10.xlsx-THCA-TF3
Caption: The four coherent FFLs were enriched in the active TF regulatory networks (Figure 6C; **Table S9**)  Table S9. Active TF regulatory network motifs, related to Figure 6

Genes (19): AEBP2, ATF6, DEAF1, EHF, ELF1, IRF2, KLF10, KLF3, MEF2C, MTF1, PBX4, SMAD1, SMAD3, SP6, STAT4, TEAD4, ZNF148, ZNF511, ZNF580
Column: mmc10.xlsx-UCEC-TF1
Caption: The four coherent FFLs were enriched in the active TF regulatory networks (Figure 6C; **Table S9**)  Table S9. Active TF regulatory network motifs, related to Figure 6

Genes (25): AEBP2, CREB1, DEAF1, E2F1, ELF1, ETV3L, ETV7, IRF7, KLF1, KLF3, KLF6, MTF1, NRF1, PGR, RFX2, RFX3, RFX7, RREB1, SMAD1, SMAD9, SP5, SPDEF, STAT5A, TEAD4, ZNF148
Column: mmc10.xlsx-UCEC-TF2
Caption: The four coherent FFLs were enriched in the active TF regulatory networks (Figure 6C; **Table S9**)  Table S9. Active TF regulatory network motifs, related to Figure 6

Genes (28): AEBP2, CREB1, E2F1, ELF1, ELK4, ETV3L, ETV7, IRF2, IRF7, IRF8, KLF1, KLF10, KLF3, MTF1, MZF1, NFE2, OVOL2, PBX4, PGR, RFX2, RFX3, RFX7, RREB1, SMAD1, SMAD9, TEAD4, ZNF148, ZNF580
Column: mmc10.xlsx-UCEC-TF3
Caption: The four coherent FFLs were enriched in the active TF regulatory networks (Figure 6C; **Table S9**)  Table S9. Active TF regulatory network motifs, related to Figure 6

Genes (30): BBX, CEBPG, CLOCK, GLI2, HIC1, HOMEZ, IRF3, IRF5, KLF10, KLF3, KLF4, KLF8, MAF, MEF2A, MTF1, NFATC4, NFYB, PLAGL2, SMAD1, SMAD9, SOX5, SP6, SPI1, TBPL1, TCF4, ZFPM2, ZNF148, ZNF511, ZNF580, ZNF740
Column: mmc10.xlsx-UVM-TF1
Caption: The four coherent FFLs were enriched in the active TF regulatory networks (Figure 6C; **Table S9**)  Table S9. Active TF regulatory network motifs, related to Figure 6

Genes (22): AEBP2, CEBPG, ELF2, ELF4, ETV1, GLI2, GLIS2, HOMEZ, IRF9, KLF17, KLF2, KLF3, NANOG, NFATC4, SMAD1, SMAD9, SP6, SPI1, TCF4, TFEC, ZBTB7B, ZNF740
Column: mmc10.xlsx-UVM-TF2
Caption: The four coherent FFLs were enriched in the active TF regulatory networks (Figure 6C; **Table S9**)  Table S9. Active TF regulatory network motifs, related to Figure 6

Genes (29): BCL6B, E2F2, E2F8, ELF2, ETV1, FOXD2, GLI2, GLIS2, HOMEZ, IKZF2, IRF5, IRF9, KLF10, MEF2A, MTF1, NFATC4, PLAGL2, RARG, SMAD1, SMAD9, SP100, SP6, SPI1, TCF4, TFEC, ZBTB7B, ZFPM2, ZNF148, ZNF740
Column: mmc10.xlsx-UVM-TF3
Caption: The four coherent FFLs were enriched in the active TF regulatory networks (Figure 6C; **Table S9**)  Table S9. Active TF regulatory network motifs, related to Figure 6

Genes (41): AEBP2, BCL6B, E2F8, EGR1, ELF1, ERG, ETS1, ETV2, ETV3, FLI1, FOXJ2, FOXO3, IKZF5, IRF1, IRF5, KLF11, KLF13, KLF15, KLF17, KLF6, KLF8, KLF9, LYL1, MAF, MTF1, NR2C1, NR2C2, POU2F2, SMAD1, SP3, SPI1, STAT4, STAT5B, TCF4, TEAD3, VEZF1, ZNF148, ZNF217, ZNF410, ZNF414, ZNF516
Column: mmc9.xlsx-ACC-Supplementary_Table_8_Active_TF_regulatory_network_from_TCGA_PanCancer_SYGNAL_network_Related_to_Figure_6
Caption: TSPs for 25 TF regulatory networks and the median TSP (Figures 6A and 6B; **Table S8**)  Table S8. Active TF regulatory network from TCGA Pan-Cancer SYGNAL network, related to Figure 6

Genes (42): AEBP2, E2F8, EGR1, ELF1, ELK3, ELK4, ERG, ETS1, ETS2, ETV3, FLI1, FOXJ2, FOXO3, IKZF5, IRF1, IRF5, KLF11, KLF12, KLF13, KLF6, KLF9, LEF1, LYL1, MAF, NR2C2, POU2F2, SMAD1, SP3, SPI1, STAT4, STAT5B, TCF4, TEAD3, VEZF1, ZBTB7A, ZFPM2, ZNF148, ZNF217, ZNF410, ZNF414, ZNF516, ZNF580
Column: mmc9.xlsx-ACC-Unnamed_2
Caption: TSPs for 25 TF regulatory networks and the median TSP (Figures 6A and 6B; **Table S8**)  Table S8. Active TF regulatory network from TCGA Pan-Cancer SYGNAL network, related to Figure 6

Genes (59): ATF7, CLOCK, DEAF1, E2F1, E2F5, E2F7, EGR2, EGR3, ELF1, ELF2, ERG, ETV2, ETV3, ETV3L, FLI1, FOXO3, GABPA, HOXA13, IRF2, IRF4, IRF7, IRF8, KLF10, KLF11, KLF12, KLF13, KLF16, KLF17, KLF2, KLF4, KLF7, KLF9, MAX, MEF2A, MTF1, NFATC2, NR3C2, NRF1, RFX7, SMAD1, SMAD4, SMAD5, SP4, SPI1, STAT4, STAT5A, TEAD1, TEAD4, TFCP2, VEZF1, YY2, ZFX, ZNF148, ZNF219, ZNF281, ZNF414, ZNF511, ZNF516, ZNF580
Column: mmc9.xlsx-BLCA-TFregulator
Caption: TSPs for 25 TF regulatory networks and the median TSP (Figures 6A and 6B; **Table S8**)  Table S8. Active TF regulatory network from TCGA Pan-Cancer SYGNAL network, related to Figure 6

Genes (66): ARNT, ATF7, BCL6B, CLOCK, CREB3, DEAF1, E2F1, E2F2, E2F3, E2F7, E2F8, EGR2, EGR3, ELK3, ELK4, ERG, ETV2, ETV3, FLI1, FOXO3, GABPA, HOXA13, IRF2, IRF4, IRF7, IRF8, KLF10, KLF11, KLF12, KLF13, KLF16, KLF2, KLF4, KLF7, KLF9, MAX, MEF2A, MTF1, NFATC2, NR1H3, NR3C2, NRL, OSR1, PATZ1, RFX7, SMAD4, SMAD5, SP2, SP4, SPI1, STAT4, STAT5A, TEAD1, TEAD4, TFCP2, VEZF1, ZBTB14, ZBTB7C, ZFPM2, ZFX, ZNF148, ZNF281, ZNF414, ZNF511, ZNF516, ZNF580
Column: mmc9.xlsx-BLCA-TFtarget
Caption: TSPs for 25 TF regulatory networks and the median TSP (Figures 6A and 6B; **Table S8**)  Table S8. Active TF regulatory network from TCGA Pan-Cancer SYGNAL network, related to Figure 6

Genes (90): AEBP2, ATF1, BACH2, BCL6, BCL6B, CEBPB, DEAF1, E2F1, E2F3, E2F4, E2F5, E2F7, E2F8, EGR3, ELF2, ELK3, ELK4, ERF, ERG, ESRRA, ETV1, ETV2, ETV3, ETV7, FLI1, FOXD4L1, FOXJ2, GABPA, GLI2, GLIS3, HIC1, HOXD9, IRF1, IRF2, IRF3, IRF4, IRF7, IRF8, KLF11, KLF12, KLF16, KLF2, KLF7, KLF8, KLF9, LYL1, MAF, MTF1, MXD3, MYBL2, MZF1, NFATC4, NFE2L3, NKX2-5, NR2C2, NR3C1, NRF1, OSR1, PLAGL1, PLAGL2, PRDM1, RELB, RFX1, RFX3, SMAD9, SOX11, SOX18, SOX5, SOX6, SOX8, SP4, SPI1, STAT4, TEAD4, TEF, USF1, ZBTB7A, ZFX, ZIC1, ZNF143, ZNF219, ZNF263, ZNF281, ZNF414, ZNF423, ZNF511, ZNF516, ZNF580, ZNF683, ZNF740
Column: mmc9.xlsx-BRCA-TFregulator
Caption: TSPs for 25 TF regulatory networks and the median TSP (Figures 6A and 6B; **Table S8**)  Table S8. Active TF regulatory network from TCGA Pan-Cancer SYGNAL network, related to Figure 6

Genes (95): AEBP2, ATF1, BACH2, BCL6, BCL6B, CEBPB, DEAF1, E2F1, E2F2, E2F3, E2F4, E2F7, E2F8, EGR3, ELF2, ELK3, ELK4, ERF, ERG, ESRRA, ETV1, ETV2, ETV3, ETV4, ETV7, FLI1, FOXJ2, GABPA, GLI2, GLI3, GLIS1, GMEB1, GMEB2, HIC1, HOXD9, IRF1, IRF2, IRF3, IRF4, IRF5, IRF7, IRF8, KLF1, KLF11, KLF12, KLF16, KLF2, KLF7, KLF8, KLF9, LYL1, MAF, MLXIP, MTF1, MXD3, MYBL2, MZF1, NFATC4, NFE2L3, NFIC, NR2C2, NR3C1, OSR1, OVOL2, PLAGL1, PRDM1, RELB, RFX1, RFX3, SMAD9, SOX18, SOX5, SP4, SPI1, STAT4, TEAD2, TEAD3, TEAD4, TEF, USF1, ZBTB14, ZBTB7A, ZFPM2, ZFX, ZIC1, ZNF143, ZNF219, ZNF281, ZNF414, ZNF423, ZNF511, ZNF516, ZNF580, ZNF683, ZNF740
Column: mmc9.xlsx-BRCA-TFtarget
Caption: TSPs for 25 TF regulatory networks and the median TSP (Figures 6A and 6B; **Table S8**)  Table S8. Active TF regulatory network from TCGA Pan-Cancer SYGNAL network, related to Figure 6

Genes (72): BCL6B, CREB1, CREB3L2, DEAF1, E2F3, E2F5, E2F7, E2F8, ELF1, ELF2, ELF4, ETV2, ETV3, ETV7, FLI1, FOXA2, FOXJ1, GABPA, GLIS3, HNF1A, HNF4G, HOXA11, HOXD10, HOXD9, IRF2, IRF7, IRF8, KLF11, KLF15, KLF16, KLF2, KLF4, KLF7, KLF8, KLF9, MEF2D, MGA, MTF1, NR2C2, NR2F2, NRF1, PATZ1, POU2F1, PRDM1, RARA, REST, RFX7, SMAD1, SMAD4, SMAD5, SP4, SPI1, STAT4, STAT5A, TAL1, TEAD1, TEAD4, TFEB, VEZF1, YY2, ZFX, ZNF143, ZNF148, ZNF217, ZNF219, ZNF263, ZNF281, ZNF414, ZNF511, ZNF580, ZNF683, ZNF740
Column: mmc9.xlsx-CESC-TFregulator
Caption: TSPs for 25 TF regulatory networks and the median TSP (Figures 6A and 6B; **Table S8**)  Table S8. Active TF regulatory network from TCGA Pan-Cancer SYGNAL network, related to Figure 6

Genes (81): AEBP2, BCL6B, CREB1, CREB3, CREB3L1, CREB3L2, DEAF1, E2F2, E2F3, E2F5, E2F7, E2F8, ELF1, ELF4, ELK3, ELK4, ETV2, ETV3, ETV7, FLI1, FOXA2, FOXJ1, GABPA, GLIS3, HNF1A, HOXA11, HOXD10, HOXD9, IRF2, IRF7, IRF8, KLF2, KLF4, KLF7, KLF8, KLF9, MEF2C, MEF2D, MGA, MTF1, MXD3, NR2C2, NR2F2, NRF1, NRL, OVOL1, OVOL2, PATZ1, PRDM1, RARA, REST, RFX7, SMAD1, SMAD4, SMAD5, SP2, SP4, SPI1, STAT4, STAT5A, TAL1, TCF12, TEAD1, TEAD4, TFEB, VEZF1, ZBED4, ZBTB14, ZBTB7A, ZBTB7C, ZFPM2, ZFX, ZNF143, ZNF148, ZNF217, ZNF219, ZNF281, ZNF414, ZNF511, ZNF580, ZNF740
Column: mmc9.xlsx-CESC-TFtarget
Caption: TSPs for 25 TF regulatory networks and the median TSP (Figures 6A and 6B; **Table S8**)  Table S8. Active TF regulatory network from TCGA Pan-Cancer SYGNAL network, related to Figure 6

Genes (87): AEBP2, AHR, ARID3C, ASCL2, BCL6, CREB3L2, CREB3L3, CREB3L4, DEAF1, E2F2, E2F6, E2F7, E2F8, ELF1, ELF2, ELK1, ELK3, ELK4, ERG, ETS1, ETV3, ETV3L, ETV4, ETV5, ETV6, FOXA1, FOXD2, FOXF2, FOXJ2, GABPA, GLIS2, GLIS3, GMEB1, HLF, HMBOX1, IRF6, IRF7, KLF11, KLF12, KLF13, KLF16, KLF2, KLF4, KLF7, KLF9, LHX4, MAFB, MNT, MTF1, NFATC4, NFE2L3, NHLH1, NR1H4, NR2C2, NR3C2, NRF1, OTX1, PATZ1, PAX6, PBX2, PKNOX1, PLAG1, PPARA, PRDM1, PRRX2, SMAD1, SP4, SPI1, STAT4, STAT5A, TEAD4, USF1, VEZF1, YY1, YY2, ZBTB7A, ZIC1, ZNF148, ZNF217, ZNF263, ZNF281, ZNF410, ZNF414, ZNF511, ZNF516, ZNF740, ZNF76
Column: mmc9.xlsx-CHOL-TFregulator
Caption: TSPs for 25 TF regulatory networks and the median TSP (Figures 6A and 6B; **Table S8**)  Table S8. Active TF regulatory network from TCGA Pan-Cancer SYGNAL network, related to Figure 6

Genes (88): AEBP2, AHR, ARID3C, ASCL2, BCL6, CREB3L2, CREB3L3, CREB3L4, DEAF1, E2F2, E2F6, E2F7, E2F8, EGR2, ELF1, ELF2, ELK1, ELK3, ELK4, ERG, ETS1, ETV3, ETV4, ETV5, ETV6, FOXA1, FOXD2, FOXF2, FOXJ2, GABPA, GLI3, GLIS2, GLIS3, GMEB1, HLF, HMBOX1, IRF6, IRF7, KLF11, KLF12, KLF13, KLF16, KLF2, KLF4, KLF7, KLF9, LHX4, MAFB, MNT, MTF1, NFATC4, NFE2L3, NHLH1, NR1H4, NR2C2, NR3C2, NRF1, NRL, OTX1, PATZ1, PAX6, PKNOX1, PLAG1, PPARA, PRDM1, PRRX2, SMAD1, SP2, SP4, SPI1, STAT4, STAT5A, TEAD2, TEAD4, USF1, VEZF1, YY1, ZBTB7A, ZIC1, ZNF217, ZNF263, ZNF281, ZNF410, ZNF414, ZNF511, ZNF516, ZNF740, ZNF76
Column: mmc9.xlsx-CHOL-TFtarget
Caption: TSPs for 25 TF regulatory networks and the median TSP (Figures 6A and 6B; **Table S8**)  Table S8. Active TF regulatory network from TCGA Pan-Cancer SYGNAL network, related to Figure 6

Genes (100): AEBP2, ASCL2, BBX, BCL6, BCL6B, DEAF1, E2F1, E2F3, E2F5, E2F6, E2F7, EBF1, EGR2, ELF2, ELF4, ELK1, ELK3, ERG, ETS1, ETV1, ETV3L, ETV7, FLI1, FOXA2, FOXD2, FOXJ2, FOXP3, GABPA, GATA3, GLI1, GLI2, GLI3, GLIS1, GLIS2, GMEB1, HIC1, HNF4G, HOXC9, IRF2, IRF9, KLF11, KLF12, KLF16, KLF17, KLF2, KLF7, KLF8, KLF9, LYL1, MAF, MAFG, MECP2, MEF2A, MEOX1, MTF1, NFATC1, NFATC4, NFKB2, NR1I2, NR2C1, NR2C2, NRF1, OSR1, PAX9, PKNOX2, PPARG, PRDM1, RARB, RFX1, RUNX2, SMAD1, SMAD3, SMAD4, SNAPC4, SOX13, SOX5, SP4, SP6, SPI1, STAT4, STAT5A, TAL1, TEAD1, TEAD3, VEZF1, ZBTB14, ZBTB7C, ZFX, ZNF148, ZNF219, ZNF263, ZNF281, ZNF35, ZNF414, ZNF511, ZNF516, ZNF536, ZNF580, ZNF683, ZNF740
Column: mmc9.xlsx-COAD-TFregulator
Caption: TSPs for 25 TF regulatory networks and the median TSP (Figures 6A and 6B; **Table S8**)  Table S8. Active TF regulatory network from TCGA Pan-Cancer SYGNAL network, related to Figure 6

Genes (109): AEBP2, ASCL2, BBX, BCL6, BCL6B, DEAF1, E2F1, E2F3, E2F5, E2F6, E2F7, E2F8, EBF1, EGR2, EGR3, ELF2, ELK3, ELK4, ERG, ETS1, ETV1, ETV2, ETV3, ETV5, ETV7, FLI1, FOXJ2, FOXP3, FOXQ1, GABPA, GATA3, GLI1, GLI2, GLI3, GLIS1, GLIS2, GMEB1, GMEB2, HIC1, HOXC9, IRF2, IRF9, KLF11, KLF12, KLF16, KLF17, KLF2, KLF7, KLF8, KLF9, LYL1, MAF, MAFG, MECP2, MEF2A, MEF2C, MEOX1, MTF1, NFAT5, NFATC1, NFATC3, NFATC4, NFKB2, NR1I2, NR2C1, NR2C2, NRF1, OSR1, OVOL1, OVOL2, PATZ1, PKNOX2, PPARG, PRDM1, RARB, RFX1, RFX7, RUNX2, SMAD1, SMAD3, SMAD4, SNAPC4, SOX13, SOX5, SP2, SP4, SPI1, STAT4, STAT5A, TAL1, TEAD1, TEAD3, TFCP2L1, TFEC, VEZF1, ZBTB14, ZBTB7C, ZFPM2, ZFX, ZNF148, ZNF219, ZNF281, ZNF35, ZNF410, ZNF414, ZNF511, ZNF516, ZNF536, ZNF580
Column: mmc9.xlsx-COAD-TFtarget
Caption: TSPs for 25 TF regulatory networks and the median TSP (Figures 6A and 6B; **Table S8**)  Table S8. Active TF regulatory network from TCGA Pan-Cancer SYGNAL network, related to Figure 6

Genes (109): AEBP2, AR, BCL6, BCL6B, CEBPB, CEBPD, CREB3L1, E2F1, E2F3, E2F5, E2F6, E2F7, E2F8, ELF2, ELF3, ELK3, ERG, FLI1, FOXA2, FOXA3, FOXD3, FOXJ2, FOXO4, FOXP1, FOXP2, GABPA, GLI1, GLI2, GLI3, GLIS1, GLIS2, GRHL3, HNF1A, HNF4G, HOXC10, HOXC11, HOXD10, HOXD11, IRF1, IRF2, IRF3, IRF4, IRF5, IRF6, IRF7, IRF8, KLF11, KLF12, KLF15, KLF16, KLF17, KLF2, KLF7, KLF8, KLF9, MAFB, MECOM, MTF1, MXD3, NFATC2, NFYB, NR2C1, NR2C2, NR2F6, NR3C1, NR3C2, NRF1, OSR1, PATZ1, PDX1, POU3F1, RARG, REST, RXRG, SIX1, SMAD1, SMAD4, SMAD9, SNAPC4, SOX12, SOX2, SOX5, SOX9, SP4, STAT5A, TAL1, TCF4, TEAD3, TEAD4, TEF, TFAP2A, TFAP2C, TP63, TP73, VAX2, ZBED3, ZBTB14, ZEB1, ZFX, ZNF148, ZNF219, ZNF281, ZNF410, ZNF414, ZNF511, ZNF516, ZNF536, ZNF580, ZNF740
Column: mmc9.xlsx-ESCA-TFregulator
Caption: TSPs for 25 TF regulatory networks and the median TSP (Figures 6A and 6B; **Table S8**)  Table S8. Active TF regulatory network from TCGA Pan-Cancer SYGNAL network, related to Figure 6

Genes (124): AEBP2, AR, BCL6, BCL6B, CEBPB, CEBPD, CREB3L1, CREB3L2, CREB3L4, E2F1, E2F2, E2F3, E2F5, E2F6, E2F7, E2F8, E4F1, EGR3, ELF2, ELF3, ELK3, ELK4, ERG, ETV3, ETV4, FLI1, FOXA2, FOXA3, FOXD3, FOXJ2, FOXO4, FOXP1, FOXP2, GABPA, GLI1, GLI2, GLI3, GLIS1, GLIS2, GRHL1, GRHL3, HINFP, HNF1A, HOXC10, HOXC11, HOXD10, HOXD11, IRF1, IRF2, IRF3, IRF4, IRF5, IRF6, IRF7, IRF8, KLF11, KLF12, KLF15, KLF16, KLF17, KLF2, KLF7, KLF8, KLF9, MAFB, MAX, MECOM, MEF2C, MXD3, NFATC2, NFKB2, NFYB, NR2C1, NR2C2, NR2F6, NR3C1, NR3C2, OSR1, OVOL2, PATZ1, PDX1, POU3F1, RARG, REST, RXRG, SIX1, SMAD1, SMAD4, SMAD9, SOX12, SOX2, SOX5, SOX9, SP4, STAT5A, TAL1, TCF4, TEAD2, TEAD3, TEF, TFAP2A, TFAP2C, TFAP2E, TP63, TP73, VAX2, ZBED3, ZBTB14, ZBTB7A, ZBTB7C, ZEB1, ZFPM2, ZFX, ZNF148, ZNF219, ZNF281, ZNF354C, ZNF410, ZNF414, ZNF511, ZNF516, ZNF536, ZNF580, ZNF740
Column: mmc9.xlsx-ESCA-TFtarget
Caption: TSPs for 25 TF regulatory networks and the median TSP (Figures 6A and 6B; **Table S8**)  Table S8. Active TF regulatory network from TCGA Pan-Cancer SYGNAL network, related to Figure 6

Genes (52): ASCL1, ASCL2, BACH2, BCL6B, CEBPD, CEBPE, E2F1, E2F2, E2F3, E2F5, EBF4, EGR1, ELF4, ETV7, FLI1, FOXA1, FOXA2, FOXJ3, GABPA, GFI1B, GLIS3, IRF1, IRF2, IRF5, IRX2, KLF1, KLF12, KLF5, KLF6, KLF7, MYB, MYCN, NFE2L2, NR3C2, PATZ1, PAX6, POU2F2, PRRX1, RFX2, RFX4, SMAD1, STAT1, STAT3, STAT5B, STAT6, TEAD4, TFCP2L1, ZNF148, ZNF217, ZNF511, ZNF536, ZNF683
Column: mmc9.xlsx-GBM-TFregulator
Caption: TSPs for 25 TF regulatory networks and the median TSP (Figures 6A and 6B; **Table S8**)  Table S8. Active TF regulatory network from TCGA Pan-Cancer SYGNAL network, related to Figure 6

Genes (61): ASCL1, ASCL2, BACH2, BCL6B, CEBPD, CEBPE, E2F1, E2F2, E2F3, E2F5, EBF4, EGR1, ELF4, ETS2, ETV1, ETV4, ETV7, FLI1, FOXA1, FOXA2, FOXJ3, GABPA, GFI1B, GLIS1, GLIS3, HIF1A, IRF1, IRF2, IRF5, IRX2, KLF1, KLF12, KLF5, KLF6, KLF7, MAX, MYB, MYCN, NFE2L2, NR3C2, OVOL2, PATZ1, PAX6, POU2F2, PRRX1, RFX2, RFX4, SMAD1, STAT1, STAT3, STAT5B, TEAD4, TFCP2L1, ZBTB7A, ZBTB7B, ZFPM2, ZNF148, ZNF217, ZNF511, ZNF536, ZNF683
Column: mmc9.xlsx-GBM-TFtarget
Caption: TSPs for 25 TF regulatory networks and the median TSP (Figures 6A and 6B; **Table S8**)  Table S8. Active TF regulatory network from TCGA Pan-Cancer SYGNAL network, related to Figure 6

Genes (115): ARNT, ASCL2, ATF1, ATF2, ATF7, ATOH8, BBX, BCL6, BCL6B, CREB1, CREB3L1, DEAF1, E2F1, E2F3, E2F5, E2F6, E2F7, EBF4, ELF2, ELK3, ELK4, ETV2, ETV3, ETV4, ETV5, ETV6, FLI1, FOXA1, FOXD3, FOXD4L1, FOXJ2, FOXO1, FOXO4, FOXP2, FOXP4, GABPA, GLI3, GLIS2, GLIS3, HMBOX1, HNF4G, HOXB7, HOXC9, HOXD13, IKZF2, IKZF4, IRF2, IRF4, IRF7, IRF8, KLF11, KLF12, KLF15, KLF16, KLF2, KLF7, KLF8, KLF9, MECOM, MEOX2, MTF1, MYF6, MZF1, NFATC2, NFE2, NFYA, NFYB, NKX2-5, NR2C2, NR2F6, NRF1, OSR1, PATZ1, PBX1, PLAGL2, RARA, REST, RFX5, RORC, SMAD1, SMAD4, SMAD5, SMAD9, SOX13, SOX2, SOX21, SOX5, SOX6, SP4, SP9, SPI1, STAT5A, STAT5B, THRA, TP53, USF1, VDR, VEZF1, YY2, ZBED3, ZBTB14, ZBTB26, ZBTB7C, ZFX, ZIC2, ZIC5, ZNF148, ZNF263, ZNF281, ZNF414, ZNF511, ZNF516, ZNF580, ZNF683, ZNF740
Column: mmc9.xlsx-HNSC-TFregulator
Caption: TSPs for 25 TF regulatory networks and the median TSP (Figures 6A and 6B; **Table S8**)  Table S8. Active TF regulatory network from TCGA Pan-Cancer SYGNAL network, related to Figure 6

Genes (133): ARNT, ATF1, ATF2, ATF7, ATOH8, BBX, BCL6, BCL6B, CREB1, CREB3L1, DEAF1, E2F1, E2F2, E2F3, E2F5, E2F6, E2F7, E2F8, EBF4, EGR2, ELF2, ELK3, ELK4, ETV2, ETV3, ETV4, ETV5, ETV6, ETV7, FLI1, FOXA1, FOXD3, FOXJ2, FOXO1, FOXO4, FOXP2, FOXP4, GABPA, GLI1, GLI3, GLIS1, GLIS2, GLIS3, HINFP, HMBOX1, HOXB7, HOXC9, HOXD13, IKZF2, IKZF4, IRF2, IRF4, IRF7, IRF8, KLF1, KLF11, KLF12, KLF16, KLF2, KLF7, KLF8, KLF9, MAFA, MECOM, MEF2C, MEOX2, MTF1, MYF6, MYOG, MZF1, NFATC2, NFATC3, NFE2, NFYA, NFYB, NKX2-5, NR2C2, NR2F6, NRF1, NRL, OSR1, OVOL1, OVOL2, PATZ1, PBX1, PLAGL2, RARA, REST, RFX5, RORC, SMAD1, SMAD4, SMAD5, SMAD9, SOX12, SOX13, SOX2, SOX21, SOX5, SP2, SP4, SP9, SPI1, STAT5A, STAT5B, TCF7L1, TEAD2, TEAD4, TFEC, THRA, TP53, USF1, VDR, VEZF1, YY2, ZBED2, ZBED3, ZBTB14, ZBTB26, ZBTB7C, ZFPM2, ZFX, ZIC2, ZIC5, ZNF148, ZNF263, ZNF281, ZNF414, ZNF511, ZNF516, ZNF580, ZNF683, ZNF740
Column: mmc9.xlsx-HNSC-TFtarget
Caption: TSPs for 25 TF regulatory networks and the median TSP (Figures 6A and 6B; **Table S8**)  Table S8. Active TF regulatory network from TCGA Pan-Cancer SYGNAL network, related to Figure 6

Genes (11): AEBP2, BCL6, FOXA3, HOXA3, HOXC10, KLF4, NFE2L3, NRF1, SP3, TEAD4, ZNF580
Column: mmc9.xlsx-KICH-TFregulator
Caption: TSPs for 25 TF regulatory networks and the median TSP (Figures 6A and 6B; **Table S8**)  Table S8. Active TF regulatory network from TCGA Pan-Cancer SYGNAL network, related to Figure 6

Genes (14): BCL6, FOXA3, GLI2, GLIS1, HOXA3, HOXC10, KLF4, KLF7, NFE2L3, NRF1, OVOL1, SP3, TEAD4, ZNF580
Column: mmc9.xlsx-KICH-TFtarget
Caption: TSPs for 25 TF regulatory networks and the median TSP (Figures 6A and 6B; **Table S8**)  Table S8. Active TF regulatory network from TCGA Pan-Cancer SYGNAL network, related to Figure 6

Genes (35): CREB1, DEAF1, E2F1, ELF4, ETV2, ETV6, ETV7, FLI1, GABPA, HNF1A, HOXB8, HOXB9, IRF3, KLF12, KLF15, KLF2, KLF5, KLF7, KLF8, LBX2, MTF1, NFE2L3, NR2C2, PRDM1, RUNX3, SMAD9, SOX13, SOX5, SOX6, SP4, TBX21, TEAD4, ZBTB7B, ZNF511, ZNF516
Column: mmc9.xlsx-KIRC-TFregulator
Caption: TSPs for 25 TF regulatory networks and the median TSP (Figures 6A and 6B; **Table S8**)  Table S8. Active TF regulatory network from TCGA Pan-Cancer SYGNAL network, related to Figure 6

Genes (33): CREB1, DEAF1, E2F1, ELF4, ETV2, ETV6, ETV7, FLI1, GABPA, GLIS1, HNF1A, HOXA6, HOXB8, IRF3, KLF12, KLF15, KLF2, KLF5, KLF7, LBX2, MTF1, NFE2L3, NR2C2, PRDM1, RUNX3, SOX5, SP4, STAT5A, TBX21, TEAD4, ZBTB7B, ZNF511, ZNF516
Column: mmc9.xlsx-KIRC-TFtarget
Caption: TSPs for 25 TF regulatory networks and the median TSP (Figures 6A and 6B; **Table S8**)  Table S8. Active TF regulatory network from TCGA Pan-Cancer SYGNAL network, related to Figure 6

Genes (18): BCL6, ELF2, ELK3, ESRRG, GABPA, HES6, HINFP, HNF4A, IKZF4, KLF15, MEF2D, NR2F1, PRDM1, SPI1, YY1, ZBTB7A, ZNF148, ZNF740
Column: mmc9.xlsx-KIRP-TFregulator
Caption: TSPs for 25 TF regulatory networks and the median TSP (Figures 6A and 6B; **Table S8**)  Table S8. Active TF regulatory network from TCGA Pan-Cancer SYGNAL network, related to Figure 6

Genes (16): ELK3, ESRRG, ETV6, GABPA, GLIS3, HINFP, HNF4A, IKZF4, KLF15, MEF2D, NR2F1, NRF1, PLAGL1, PRDM1, TEAD2, ZNF148
Column: mmc9.xlsx-KIRP-TFtarget
Caption: TSPs for 25 TF regulatory networks and the median TSP (Figures 6A and 6B; **Table S8**)  Table S8. Active TF regulatory network from TCGA Pan-Cancer SYGNAL network, related to Figure 6

Genes (82): ASCL2, ASCL4, ATF1, BACH2, CEBPB, CEBPD, CREB1, CUX2, DBP, E2F1, E2F2, E2F3, E2F4, E2F5, E2F8, ELF1, ELK1, ELK4, ESRRG, ETS1, ETV3L, ETV6, FLI1, FOXJ2, FOXO4, GABPA, GLIS2, GLIS3, GMEB1, HES4, HIC2, HINFP, IRF2, IRF3, IRF5, JDP2, KLF12, KLF16, KLF2, KLF5, KLF7, KLF8, MESP1, MTF1, MXD3, NR1I2, NRF1, NRL, PLAGL2, RARA, RFX7, RREB1, SMAD9, SOX18, SOX5, SP4, SP7, SP9, SPI1, STAT4, STAT5A, STAT6, TAL1, TFAP2E, TFEB, YY1, ZBTB14, ZBTB7A, ZBTB7B, ZFX, ZIC5, ZNF219, ZNF263, ZNF281, ZNF410, ZNF414, ZNF511, ZNF516, ZNF536, ZNF580, ZNF691, ZNF740
Column: mmc9.xlsx-LGG-TFregulator
Caption: TSPs for 25 TF regulatory networks and the median TSP (Figures 6A and 6B; **Table S8**)  Table S8. Active TF regulatory network from TCGA Pan-Cancer SYGNAL network, related to Figure 6

Genes (100): ASCL2, ATF1, BACH2, BATF, CEBPB, CEBPD, CREB1, CUX2, DBP, E2F1, E2F2, E2F3, E2F4, E2F5, E2F6, E2F8, EGR3, ELF1, ELK1, ELK4, ERG, ESRRG, ETS1, ETV2, ETV3L, ETV6, FLI1, FOXJ2, FOXO4, GABPA, GLIS2, GLIS3, GMEB1, GMEB2, HES4, HINFP, INSM1, IRF2, IRF3, IRF5, JDP2, KLF1, KLF11, KLF12, KLF16, KLF2, KLF5, KLF7, KLF8, MAFG, MESP1, MLX, MLXIPL, MTF1, MXD1, MXD3, MYC, NR1I2, NR2C1, NRF1, NRL, PLAGL2, RARA, RFX7, RREB1, SMAD9, SOX18, SOX5, SP2, SP4, SP7, SP9, SPI1, STAT4, STAT5A, STAT6, TAL1, TERF1, TFAP2E, TFEB, YY1, ZBED3, ZBTB14, ZBTB7A, ZBTB7B, ZFX, ZIC5, ZNF217, ZNF219, ZNF263, ZNF281, ZNF354C, ZNF410, ZNF414, ZNF511, ZNF516, ZNF536, ZNF580, ZNF691, ZNF740
Column: mmc9.xlsx-LGG-TFtarget
Caption: TSPs for 25 TF regulatory networks and the median TSP (Figures 6A and 6B; **Table S8**)  Table S8. Active TF regulatory network from TCGA Pan-Cancer SYGNAL network, related to Figure 6

Genes (119): AEBP2, ARID3C, ATF1, BACH2, BCL6, BCL6B, CREB1, CREB3, DEAF1, DMRTA1, E2F1, E2F2, E2F3, E2F4, E2F5, E2F6, E2F7, E2F8, EGR2, ELF1, ELF2, ELF4, ELK3, ELK4, ERG, ESR1, ETS1, ETV2, ETV3, ETV3L, ETV5, ETV6, FLI1, FOXJ3, FOXO1, FOXO3, FOXP2, GABPA, GLIS2, GLIS3, GMEB2, HIC1, HINFP, IKZF2, IKZF4, IRF2, IRF5, IRF8, KLF10, KLF11, KLF12, KLF16, KLF2, KLF5, KLF7, KLF8, MAX, MEF2A, MTF1, MXD3, MYBL1, MYBL2, MZF1, NFATC1, NFATC2, NR2C2, NR2F2, NRF1, NRL, PATZ1, PITX1, PKNOX1, PLAGL2, PRDM1, RARG, REST, RORA, SATB1, SMAD1, SMAD3, SMAD5, SOX12, SOX5, SP3, SP4, SP5, SPIC, STAT5A, TCF21, TCF3, TCF7, TEAD1, TEAD3, TEAD4, TFAP2A, TGIF2, VEZF1, YY1, YY2, ZBED4, ZBTB14, ZEB1, ZFAT, ZFX, ZIC2, ZIC5, ZNF143, ZNF148, ZNF213, ZNF219, ZNF281, ZNF35, ZNF410, ZNF414, ZNF511, ZNF516, ZNF580, ZNF683, ZNF740
Column: mmc9.xlsx-LIHC-TFregulator
Caption: TSPs for 25 TF regulatory networks and the median TSP (Figures 6A and 6B; **Table S8**)  Table S8. Active TF regulatory network from TCGA Pan-Cancer SYGNAL network, related to Figure 6

Paper: PMC10162952 (part 2 of 4)
